Gene lists read by software from the paper's tables and supplementary files (Rummagene). Names were converted to human gene symbols, whatever the organism studied; row order is not kept.

Genes (6): ALKBH5 CNOT3 GATA3 GATA4 METTL3 SOX17
Column: 41598_2019_Article_44714.nxml--Gene
Caption: to the manufacturer’s instructions. cDNA was synthesized by reverse transcription using the LeGene Express **1**  Primer sequences for qRT-PCRhnRNPA2/B1dsRNAMETTL3 dsRNAHnRNPA2/B1METTL3ALKBH5CNOT3GATA3GATA4SOX17

Paper: PMC6572863
